Paper: PMC9448918
Source: Rummagene, which extracts columns of genes from supplementary tables. Genes are given as human symbols even where the study used another organism, and not in the table's order.

Column: fonc-12-957472.nxml--Gene_markers
Caption: of immune cells in UCEC tumor tissues was evaluated via TIMER, as shown in **Table 4**  Correlation analysis between RPP40 expression and immune cell markers in UCEC tumorsP-valueCD8ACD8BCD3DCD3ECD2CD19CD79ACD86CD115(CSF1R)CCL2CD68IL10INOS(NOS2)IRF5COX2(PTGS2)CD163VSIG4MS4A4ACD66b(CEACAM8)CD11b(ITGAM)CCR7KIR2DL1KIR2DL3KIR2DL4KIR3DL1KIR3DL2KIR3DL3KIR2DS4HLA-DPB1HLA-DQB1HLA-DRAHLA-DPA1BDCA-1(CD1C)BDCA-4(NRP1)CD11c(ITGAX)T-bet (TBX21)STAT4STAT1IFN-γ(IFNG)TNF-α(TNF)GATA3STAT6STAT5AIL13BCL6IL21STAT3IL17A
Genes (37): HLA-DQB1 KIR2DL3 CD79A CD3D CCR7 HLA-DRA CD8B STAT4 BCL6 CD19 KIR3DL3 STAT6 CD8A MS4A4A CD3E HLA-DPA1 IL13 IL10 CD163 GATA3 KIR2DL1 CCL2 KIR2DL4 KIR3DL2 STAT3 CD86 STAT5A IL17A KIR2DS4 CD68 IRF5 IL21 KIR3DL1 STAT1 VSIG4 HLA-DPB1 CD2

Column: DataSheet_2.xlsx-Sheet_1-gene_name
Caption: study showed that RPP40 was one of the potential prognostic genes for UCEC ( **Supplementary File 1**)  Click here for additional data file
Genes (224): PRELID3A SLC6A13 TEX15 CCNE1 PAIP2B NPTX2 EPHX4 SIX1 C3orf22 RSPO4 POU2F3 EN1 MTFR2 GAL SCAND3 DMRT1 MIX23 SIM2 RPA4 SLC16A1 EYA4 RNF182 DAGLA FXR1 PCDHA5 GGH SLC25A23 SENP2 OXGR1 FAM110B MUC15 KRT83 TBC1D31 LRP8 DMRT3 AURKA C6orf136 CGA AARD TAF4B EPHB2 S100A5 SPACA6 L1CAM HOXA2 SH3KBP1 FBXL16 CAPN5 MLIP GLP1R HIF3A TMEM41A HRH4 ACTL8 MTHFD2 MAST1 CDKN2A CRTAC1 BEX2 SLC6A15 BARX1 KCNH2 SLC39A5 ERVV-2 MAP7D2 KCNIP3 CFAP20DC SLC7A10 TOX2 IGF2BP1 INSYN2A EPHB1 NCCRP1 GPRIN2 INHBE CLCN4 LGI2 CXXC5 PDCL2 GABRB2 C2orf68 CPNE6 SLC6A11 STAC2 SCRN1 TMEM63C PPP1R1A THRB CHD5 KLHL30 FIGN PCDH9 PRKCE KLRG2 ME1 TLX1 ITGA7 NPTXR CYFIP2 GFOD1 NDST3 ADRA2B BAK1 LRFN1 GPR19 PLCD4 LGALS7B CDH18 INAVA RUMY1 SPACDR ASS1 PCOLCE2 RBP2 CAMKV NKAIN1 HERC5 NOL4 CHCHD7 TCFL5 EPHA10 MAL KCNJ12 CLDN6 SLC38A1 KLK8 PSD3 KCNK9 RASAL1 U2SURP BCHE PLSCR1 JPH1 ZYG11A CMSS1 ESPL1 MXD1 LRRIQ4 CPA4 RAB39B ERFE CHODL ENOX1 COL4A4 POU4F3 NKAIN4 RAC3 TLR9 TTPA E2F1 ZNF706 YBX2 RPP40 CCDC185 SPDYE3 POU3F3 EIF2AK2 PRELID2 PNPLA5 ALK KCNK3 GDF6 DDA1 SLC25A43 HTR3A TMPRSS6 ADA CBLN2 FREM3 MAP3K15 KCNT1 TRPM5 GDPD2 PLAC1 ACOXL CRYBG2 LMO1 TRHDE ARX DHCR24 DIAPH2 CELF4 ZFHX4 RASL10B UCHL1 OR2B6 NR6A1 MGAT4A NR3C1 PRKAA2 CDKN2B RSRC1 LIN28B ELOVL7 MBOAT2 SNTA1 CHD7 DNAJC6 TMEM150A PHACTR3 PNMA2 RGS9BP DTNA RAB29 MAP1LC3B2 WNT3 COL23A1 DLGAP3 IL37 TRIM46 ACACB SHISA9 MYT1 C5orf34 CIAO1 TUBB4A NMU CYP4F8 IGSF1 ESYT3 GLIS2 LMO3 GNAL DRD2

Column: DataSheet_2.xlsx-Sheet_1-gene_id
Caption: study showed that RPP40 was one of the potential prognostic genes for UCEC ( **Supplementary File 1**)  Click here for additional data file
Genes (225): CLCN4 RSRC1 CMSS1 NDST3 RAB39B ZFHX4 DDA1 GDPD2 GDF6 TRIM46 AURKA PLCD4 PPP1R1A CYP4F8 CLDN6 HTR3A PCDH9 AARD RPP40 KCNH2 LMO1 RSPO4 CRTAC1 IL37 KCNK3 RAC3 ZYG11A CIAO1 SIM2 MTHFD2 MXD1 RAB29 CDKN2A CHD7 C3orf22 PRELID3A ENOX1 PDCL2 OR2B6 HIF3A POU2F3 RUMY1 SNTA1 PRKCE GLIS2 ADA CPA4 CDKN2B NR3C1 PLSCR1 RNF182 INAVA KCNK9 JPH1 TRHDE U2SURP LMO3 EYA4 PSD3 KRT83 NR6A1 BCHE NKAIN4 RASL10B MYT1 SLC6A15 SPACA6 TEX15 ERFE SLC39A5 FIGN DIAPH2 PNPLA5 E2F1 TRPM5 PNMA2 GFOD1 MBOAT2 MLIP MIX23 CPNE6 TOX2 LRP8 EN1 MAP1LC3B2 PRKAA2 BEX2 ACACB MAST1 COL4A4 ME1 SLC6A11 LRFN1 KLK8 TMEM63C SPACDR TBC1D31 RBP2 WNT3 THRB SIX1 SH3KBP1 TCFL5 KCNT1 STAC2 ESYT3 LGI2 MTFR2 CHD5 SLC7A10 GNAL POU4F3 L1CAM RASAL1 SLC38A1 POU3F3 DAGLA ESPL1 GLP1R HRH4 COL23A1 EPHX4 INSYN2A TAF4B UCHL1 CGA S100A5 DRD2 SENP2 KLRG2 LGALS7B PCOLCE2 EPHB2 PHACTR3 KCNJ12 GPRIN2 HOXA2 ITGA7 HERC5 CHODL CHCHD7 SLC25A43 C2orf68 EIF2AK2 TUBB4A YBX2 CELF4 ARX NKAIN1 KLHL30 FBXL16 GPR19 TMEM41A CFAP20DC SLC16A1 NMU DHCR24 SPDYE3 DTNA CCNE1 SCRN1 SCAND3 BAK1 MAP7D2 DLGAP3 CAPN5 TMPRSS6 NCCRP1 MUC15 IGF2BP1 ACOXL CRYBG2 NOL4 RGS9BP SHISA9 DMRT1 ZNF706 GGH FREM3 ELOVL7 PCDHA5 ALK TLX1 MAL GAL ACTL8 DNAJC6 RPA4 LOC102723996 CDH18 GABRB2 LRRIQ4 ASS1 LIN28B FXR1 C5orf34 CBLN2 KCNIP3 DMRT3 PRELID2 BARX1 ERVV-2 CXXC5 PLAC1 OXGR1 CYFIP2 EPHB1 ADRA2B EPHA10 IGSF1 TTPA NPTX2 MAP3K15 C6orf136 INHBE FAM110B TLR9 TMEM150A SLC25A23 CAMKV PAIP2B MGAT4A NPTXR SLC6A13 CCDC185

Column: DataSheet_1.docx-1-Gene-UP
Caption: on each clinicopathological characteristics. The sample size of each subgroup is shown in the **Supplementary Table 1**  Click here for additional data file
Genes (20): MYOD1 CALCB MAGEA4 PDYN PAGE2 NTS FAM133A GAGE2A MAGEA10 CT45A1 FOXR2 SOX11 APOA1 KLHL1 FOLR3 ZFP42 CALCA ACTL8 CTCFL TKTL1

Column: DataSheet_1.docx-1-Gene-DN
Caption: on each clinicopathological characteristics. The sample size of each subgroup is shown in the **Supplementary Table 1**  Click here for additional data file
Genes (20): CALML3 BPIFB2 CACNA1S KRT31 REG3A MYH7B DEFA6 LY6G6C DEFA5 GP2 MUC6 LY6L MUC5AC MUC5B CST2 BPIFA1 SCGB2A2 CST1 SEZ6L C6orf15
